Gene lists read by software from the paper's tables and supplementary files (Rummagene). Names were converted to human gene symbols, whatever the organism studied; row order is not kept.

Genes (8): LMO3 HMGCS1 CDKN1A PRKCZ TPD52L2 MDM2 PDE6A SIAH1
Column: 1471-2407-13-277.pdf-8-Gene; 1471-2407-13-277.nxml--Gene_name
Caption: To corroborate the classification in functional and non-functional p5**3**  List of genes differentially expressed between functional p53 and non functional p53 groupsPRKCZLMO3↑non functionalCDKN1APDE6ASIAH1TPD52L2MDM2↑ functionalHMGCS1↑functional

Paper: PMC3682902
